Paper: PMC10679653 (part 2 of 2)
Source: Rummagene, which extracts columns of genes from supplementary tables. Genes are given as human symbols even where the study used another organism, and not in the table's order.

Column: mmc4.xlsx-Cluster_Markers_Top100-gene
Caption: and a progression of differentiation validated by pseudotime analysis (Figures 5C, 5D, and S6E; **Table S4**)  Table S4. Differentially expressed markers in WT, ISL1−/−, and NKX2.5−/− Day 8 CPs, related to Figure 5
Genes (382): CDCA2, TMEM14B, RPS15A, RPLP0, KNL1, HMMR, DBF4, TTN, TMEM97, CSRP3, ECT2, DEK, H1-5, NREP, MYH6, FOXC1, PTMS, CLSPN, TUBA1C, SKA2, LBH, LGR4, C1QTNF4, RPL29, ROBO2, TNNC1, NUCKS1, HSPB1, SMYD1, ANLN, CACNA1D, ACTA1, MYL6, GTSE1, PRC1, NEXN, NASP, H3C8, TUBB, SMOC1, RBP1, RPL27A, RPS6, LRRC75A, PLK1, RPL30, TECRL, SMC4, HMGB1, PFKP, USP1, MYBPC3, NDC80, TAFA4, CSRP2, COL1A2, FST, CHEK1, TOP2A, RPL13A, MKI67, G2E3, MYL4, CDCA3, TPM1, RPS4X, DNMT1, TUBA1A, SCUBE3, RPL5, H3C2, LUM, MYL7, TOMM5, ANXA2, RPA3, RPL6, KIF20A, CREM, CENPF, RAD21, RPL18A, NEBL, KIF14, CALM2, UBE2C, ZC2HC1A, RPL36A, ZFP36L1, IGFBP3, RPS3A, FDPS, TTC3, TSHZ2, CKAP2, RHOBTB3, PCOLCE, NKX2-5, PPIC, CDC6, LAMP5, BST2, AURKB, EIF3E, PTTG1, NUSAP1, RPS25, BIRC5, IGFBP7, POLD3, STMN1, TUBB4B, LMNB1, MIS18BP1, PRR11, PPP1R12B, RSL1D1, CMYA5, RACK1, SLC8A1, LMOD1, ORC6, CKM, S100A11, TRIM59, H2AC12, SGO2, RPS20, KNSTRN, RPL12, DAB2, PSRC1, ATP5MC3, JPT1, RYR2, CDK6, ITM2C, HOXB4, TYMS, NEK2, UGP2, SGO1, NCAPG, DIAPH3, PSAT1, MEIS1, PDK1, RPL18, EIF3F, H2AC20, SEPTIN11, TTK, RESF1, MEF2A, H2AX, KRT18, BRCA2, H3C4, RPL37, TMSB4X, CCDC34, HMGB3, PTN, CDK1, MYOCD, CENPH, CCNB1, RPL11, HNRNPA1, RPL10A, TNNT2, RPL10, RFC4, RANBP1, SLC2A3, IGFBP5, CCDC141, PIMREG, KIF4A, MYL9, H4C3, BUB3, RPL23, RPL17, S100A10, RPS8, TRIM55, RPL19, RFC2, PRIM1, H1-1, ZWINT, RPL7, CCNA2, NOP53, EIF4B, SOX11, MARCKS, PLAT, SNTA1, ANKRD1, TACC3, SLBP, PCNA, CKAP5, KDELR2, ARHGAP11A, PABPC1, MCM3, CENPM, BMP2, CDT1, APOE, GINS2, HSP90AB1, MEIS2, BUB1, CENPA, FABP5, CKS1B, HES4, EIF4EBP1, EEF1A2, NID2, SYNPO2L, RPL34, PLN, LBR, H1-4, RPS27, ACTC1, FILIP1, DNAJC9, CDKN3, KCNG1, SFPQ, CHAF1A, ANXA1, CENPW, BTF3, KIF11, TNNI1, KIF22, SELENOW, NES, WNT5A, KPNA2, RPL9, POPDC2, PIF1, RPS29, CHCHD10, KRT8, HMGB2, H1-3, ASPM, HELLS, TNNI3, RPS3, CRYAB, MCM7, MND1, MDH1, COX5B, ACTG1, H2AZ1, CKS2, CCDC80, PDLIM5, SORBS2, COX7B, COL1A1, MYL3, RPL4, FLRT2, SLC3A2, MTHFD2, MACF1, LIX1, MYBL2, ATP2A2, HAND1, NR2F1, DEPDC1, CALD1, UNC45B, BUB1B, TPX2, RAD51AP1, GMNN, EMC10, HP1BP3, GSTO1, PRKDC, LDB3, ENO3, HEY1, FLT1, MYLK3, IGDCC3, KIF23, KIF18A, NHERF1, RRM1, SMPX, ATP5MC1, UBE2S, MCM4, DHFR, IRX3, PHGDH, MAD2L1, PKIA, LAPTM4B, NPPA, BMP7, TMPO, EMP2, H1-2, SPARC, CENPK, ATAD2, ANP32E, DUT, NACA, RPS7, PRDX1, HNRNPAB, CENPE, PPM1K, DLGAP5, COL3A1, PCDH7, MEF2C, ACTN2, CDCA8, SLN, TRDN, AURKA, BRCA1, RPSA, CKAP2L, HACD1, SLC25A4, RPL31, HMGN2, IGFBP2, DGKI, MXRA8, KIF20B, CRIP2, SMC1A, CCNB2, SFRP1, RPS14, KIF2C, ARL6IP1, NPM1, BZW2, CDC20, FEN1, MZT1, PGAM2, NUF2, HRC, DTYMK, RRM2, ACTA2, CEP55, TMEM87A, MEST, HAPLN1, MYOM1, PALM2AKAP2, COL11A1, ATP5PF, CENPU, TUBA1B, PCLAF, RPS11, ATAD5, EEF2

Column: mmc4.xlsx-ISL1_KO_Markers_T_L-Unnamed_0
Genes (887): TUBA1B, MYOZ2, MAP3K20, ARPC5, RPS19, POPDC1, CKB, RAN, CTSC, LDOC1, LHFPL2, TPM1, SULF2, TMEM87A, PDE4DIP, GLRX, GPI, HIF1A, EMC10, HOXB5, GNG11, CBX1, TAF1D, IDH2, H2AZ1, GAPDH, XRN2, RYR2, DPYSL3, TNNI3, RPL36A, COL2A1, ANXA4, IER2, TRDN, COX5B, RHOQ, PDK1, SNRPF, EIF3E, ETFB, RPL7A, IGFBP3, SRP9, MARCKS, FST, CCN1, ZFHX3, H2AJ, TAGLN2, FOXP1, CLTC, MICAL2, RPS28, TMSB4X, ATP5F1B, RPL14, MB, CTNNB1, MASP1, SLC25A4, QKI, TPM3, TGM2, PCDH9, GAP43, PBX3, DNAJC1, TFG, ACTN4, RPL17, RPS16, DACH1, HMGN2, MMP15, ARHGAP42, NASP, AGL, ALDH1A2, PLCE1, MRAS, REEP5, HAGH, PODXL, KCNG1, HK1, ANKRD1, ACTA2, FRAS1, RND3, ARPC1A, FERMT2, MYL7, RPL22, RANBP1, MSRB3, PAFAH1B3, SLC16A3, RBPMS2, CACHD1, REC8, RIOK3, MYLK, RPL26, PKM, HOXA1, MARCKSL1, SEMA5A, CCN2, GREM1, LGR4, MGST3, HIPK2, MAP4K4, APOBEC2, SLC25A5, RPS6KA5, TMEM88, PDLIM5, RPS2, TM7SF2, LMNB1, ABRACL, ATP1A1, SMS, UGP2, FBLN1, UBE2E3, RBFOX2, TCF21, DLAT, ID1, PRDX1, SEPTIN7, RPS17, NONO, ATP5MC3, DUSP6, FDFT1, ATP5PD, LAPTM4B, G3BP2, SHROOM3, C1orf21, RACK1, RPLP1, P4HA1, SLC2A3, GOT1, NPTN, ZFP36L1, RPL23, CKS1B, ISYNA1, ACTB, RRAD, CFC1, HSPB7, ISL1, PRKD1, ATP5PF, LGMN, PDHB, XIRP1, RTL8C, APP, SUPT16H, KRT19, LMOD1, NOTCH2, COX5A, COX6A1, NDRG2, CYP51A1, CDH2, NKX2-5, SDHA, ACTC1, PGAM1, TNNI1, CYCS, MXD4, PNKD, HNRNPH1, SLC16A1, IDI1, MDFI, VAMP2, METRN, HIPK3, EIF1B, BNIP3, RPL10A, MYL6, RCN1, RPS20, OCIAD2, UFC1, KHDRBS1, EEF2, RPL13, HNRNPM, UBC, XRCC5, PFN1, MYL9, ACAA1, ASPH, TYMS, GABARAPL2, RETREG1, FAT3, PTGIS, SMOC1, CPEB2, ENO3, RPL12, SEPTIN11, PYGM, SLC8A1, FSD2, CNN1, COL11A1, HSPB1, HIGD1A, PRKAG2, UBA52, HNRNPA0, ALPK3, CCDC80, COMT, FZD2, SC5D, CISD1, CDK4, H1-3, PALM2AKAP2, SERINC5, POPDC2, TENM3, ECH1, FLRT3, SELENOT, EIF3M, RPS10, GATM, RPL30, SOD3, IGFBP7, IER3, CREG1, SYNPO2L, TPX2, PPP1R1A, PPIC, LOXL1, DUSP9, PRDX5, ALPK2, SRSF9, CD63, PRRX2, HACD1, NRIP1, PGM1, HINT1, SRSF3, RNF115, GATA6, ASCC3, RGS5, SMYD1, CNTFR, RPL21, SNRPN, C12orf75, CCDC69, RPL28, FBXW4, RPL37, TECRL, TRIOBP, HSPB2, PHKB, SEC11A, HRC, SLC39A10, MXRA8, RHOBTB3, LRRC4, HIGD2A, TMX4, PABPC1, HAND1, TMEM14B, KIFAP3, RPL41, FLT1, MSRB2, SUCLG1, BAMBI, ANXA6, TERF2IP, TMEM65, NREP, PYGL, NFIB, ANP32B, C12orf57, RPS15, CCDC183, RPS24, ITM2C, USP28, PTPRZ1, CHCHD10, SEM1, COTL1, FAM162A, CRYAB, ZC2HC1A, G3BP1, ID2, DGKI, MYLK3, RTN4, ZC3H13, NDUFV2, HMGN1, TMSB10, SELENOK, TRIM24, EIF1AY, RFTN1, HMCES, MLF1, UBE2I, BMP2, MEST, ZNF83, ENO1, NPM1, TMEM98, TNNC1, RBPMS, SKAP2, CDH11, DPF3, NDUFAF3, DCXR, RPL6, MKI67, SOX4, NUDT4, S100A10, RPS27, GOPC, MYCN, RAB2A, TSPAN2, GNG2, IQGAP2, HAND2, NES, PTPRK, CGNL1, HMGA1, SCUBE3, DENND5B, HNRNPC, SH3BGRL, RSPO3, TMEM141, IFTAP, RPS15A, SLC25A11, CLCN5, KNOP1, NFIA, ATF7IP2, CPEB4, SLC40A1, DDAH2, HAPLN1, GRIA4, BEX1, PPP1R2, RBM24, SEMA6D, ATP2B1, PPM1K, FN1, MPPED2, ELAPOR2, TLN2, TMEM50A, UQCR11, NR2F2, CRHBP, RPS8, SMAD9, NIBAN1, EEF1B2, SLC25A37, SLC16A12, PLD3, WNT2, UNC45B, SMARCA1, UBE2H, MEIS1, CCDC107, FAM89A, RPSA, MYL4, NDUFA1, ACSL3, NDUFB5, ATP5F1A, MPC2, MGST1, UQCRQ, PTPN13, LMOD2, RASGRP2, RPL18, SESN3, ATP1B1, EPB41L3, DDX24, DAB2, CD164, CAMK2D, MEX3A, RPS3, NID2, COX6B1, AK1, STMN1, FILIP1L, SRI, CASZ1, SCG5, RPL34, S100A11, ATP6V0B, LRATD2, RPS27L, BMP7, CALB2, ATP5MK, PTMS, MRPL41, SBDS, HMGB1, FLRT2, XRCC4, MYOM1, GPC3, CYFIP2, SH3BGRL3, MRPS6, NOP53, CYP26A1, LDB3, MAD2L1, SIPA1L2, LSM7, CCDC141, MYO1D, ATP5ME, AKIRIN1, MYOCD, BZW2, CHRM2, CCND2, NNAT, TSC22D1, PPP2R3B, S100A4, ARHGAP29, ETV1, KIF26B, PTN, TMEM14C, FOS, SNRPE, PPA1, CTNNA3, C11orf96, CCBE1, NR2F1, SPART, TSPAN18, NHERF1, ACTA1, DEGS1, CADPS, LSM5, MYO1B, ATP2A2, PGAM2, CXCL12, MDK, NDUFB2, AEBP1, TNC, LAMP5, CRIP2, ASB2, TRIM55, RPL5, ANP32E, NSA2, TMEM185A, SH3GLB1, HNRNPA2B1, PLIN3, RPS4Y1, RPL31, SYNGR2, MYL12A, SPAG7, PLOD2, CENPV, RPL32, VEGFA, ROBO2, MTPN, KCNB2, NDUFA8, ATP5MC1, RNF181, PCLAF, ZBTB16, RPL29, RPL15, PLN, PITPNB, RBMX, CTSB, RCN2, ADD1, TPM2, GATA4, NME4, COLEC12, HOMER3, BMP5, SSR2, GPRC5C, TMOD1, PTGES3L, PRKAR1A, HSD17B12, NPM3, HNRNPA3, TMEFF1, RPS14, DIXDC1, CREM, TAGLN, RPL23A, RPS27A, WNT5A, HOXB2, FRMD4B, DBN1, FRMD6, UNC5B, FOXC2, DACT1, ATP5F1C, SNTA1, BTG1, FABP5, MAP1B, PRDX6, FITM1, H3-3A, NPY, COXFA4, HNRNPA1, FGF8, PDLIM2, HAS2, EFEMP1, PRICKLE1, CSRP2, ATP5F1D, PPP1R14C, TNNT2, APEX1, BICD1, WLS, NEXN, FLNC, TOP2A, NACA, VTN, DKK3, KCNN2, NPPB, LRRN1, PLK2, JAG1, GJA1, AOPEP, CHD7, CD82, ENY2, GGCT, FBXO9, CRISPLD1, RPL19, CRIP1, RPS11, RPS21, CD99, IFI27L1, RPL11, RPL18A, ABLIM1, CDK6, SNRPD2, TKT, RPS4X, JPT1, MYH6, TAX1BP3, ILF2, RPL35, SYNPO2, DAB1, LMO7, CCDC34, ACTN1, GYG1, RSRP1, MEF2A, MMP23B, FAM3C, ARLN, TSHZ2, PPP1R12A, RPS5, ROBO1, VAMP5, ID3, ACTN2, JUN, ATP6V1D, CAPZA2, ACOT13, APOA1, CTSF, IGFBP5, UBE2B, SVIL, PSME1, IMPDH2, DYNLT1, CHST11, MCM7, SUMO2, RPL7, RCSD1, RPS13, ZFYVE16, UACA, DMKN, CTTNBP2, RTN2, SPTBN1, MDH2, TCAP, PRSS23, MEF2C, SFPQ, RPS12, ARL6IP1, TTC3, SMARCC1, CLTB, ADAMTS1, MSMO1, NDUFS7, SFRP1, FIGN, CMYA5, RPS23, PPP1R12B, COX8A, NIPSNAP2, FILIP1, DSTN, HSPE1, VCL, RBM38, FABP3, SELENOW, PALLD, PNRC2, PHF14, MAP4, HMGB2, MMP2, IGFBP2, GNG5, SLIT2, PLAT, MDH1, VDAC2, EIF3H, PTPRG, NIPSNAP3A, LBH, CAP2, FXYD1, HDIP1, SNRPB, FUT8, CPE, NPPA, TBX1, SET, RDH10, HEY1, CTSV, ACAA2, SH3PXD2A, PSIP1, TTN, FBL, FTL, UCHL1, ARL6IP5, FNBP1L, PCGF5, BST2, PDHA1, PLXNA2, TUBA1A, MYL3, TSPAN6, NKX3-1, CAVIN3, HSDL2, RPS7, EMP2, NUSAP1, FBN2, ACSM3, TXN, CLTA, APOE, UNC5C, FOXC1, TJP1, TAFA4, SORBS2, NEBL, TNNC2, YPEL2, EZR, ODC1, ARF1, PTTG1, SMPX, C1QTNF4, TERF1, SPARC, SGPP2, TPI1, ATP1B2, ANXA3, EMILIN2, CDC42EP3, BEX4, PHGDH, HELLS, CAMK2N1, MXRA7, RPL27A, RPLP2, IFI27L2, AAK1, RPLP0, SNRPD1, RPS6, SH3BGR, RBP1, HOXB1, CERS6, HNRNPAB, TIMP3, POPDC3, PEG10, TCEA3, RPL13A, CUTA, PKIA, TFPI2, COLGALT2, PREX2, PNN, ILF3, DOK4, ITGB1BP2, CSRP3, MACF1, PIP4P2, RESF1, MYBPC3, SNX3, PGK1, SVEP1, SQLE, SPEG, UQCR10, NDUFB1, TUBB6, MYH7, RPS3A, TUBB, PTMA, EIF3F, NHP2, CELF2, PCOLCE, GFRA1, CDKN1B, IER3IP1, SOX11, BMP4, H4C3, MAP1LC3B, EEF1D, RPS25, TNFRSF12A, BEX3, ACADVL, FHOD3, TMSB15A, LRRC75A, COX7A2, MFAP2, TPM4, CKM, SLC1A3, EEF1A2, LDHA, PCDH7, COX17, TGFB2, FLOT1, CENPF, CITED4, FSTL5, C1GALT1, CACNA1D, RPS18, RPL3, NDUFB9, PPP1R13B, RPL39, NELL2, PFKP, NUCKS1, TUBB2B, DBNDD2, PRKG1, RPL36, ANGPT1, VCAN, ACTG1, CCNG2, NUCLEOLIN, ARHGAP31, SDCBP, FAM229B, COX7B, GSTO1, TGFB1I1, H3-3B, RPL35A, BMPER

Column: mmc4.xlsx-NKX2_5_KO_Markers_T_L-Unnamed_0
Genes (410): BMPER, HDAC9, KIF21A, PTPN13, ZNF770, TRIM24, SLC2A3, TBX5, NID2, MYO6, ARHGAP42, MGST1, GSTO1, PABPC4, FRAT2, UACA, PPP1R1A, TSHZ2, RFTN1, ARMH4, GULP1, DKK3, CNN1, PTN, SHD, RSPO3, MITF, MAP1B, JUND, IDH2, ZNF704, GATA4, MYL4, CSRP3, SOCS2, COL6A6, S100A4, PRKAB2, PLCL2, IGFBP2, HOXB1, FLT1, DAB1, SNTA1, KLF12, GPAM, SLC25A37, CTSV, KRT8, PDHA1, CD99, SOX4, NPPB, MGST3, NAV1, FTL, TRIOBP, GTF3C1, CCND2, HMGA2, NDUFS6, SORBS2, CCDC107, HAS2, SH3GLB1, OBI1, NRP1, MXI1, TIMP1, UGP2, TDP2, CCN1, MEF2C, MYOM1, CCDC80, PPIC, SFRP1, TECRL, ZC2HC1A, LNPK, HAND1, COL6A1, GOLGA7, CARHSP1, VTN, STRN, PFKM, MMD, DOK4, PLOD2, MGMT, HMGN3, LGR4, ID3, FRZB, KRT18, MICAL2, PRKAG2, ANXA3, CRYAB, LSAMP, ACTN2, TLN2, SPAG16, IRX1, MYL7, TMEM141, CST3, NEBL, PPIA, NKX2-5, CTSF, S100A11, RNF8, COL6A2, LIFR, CCDC3, TUBB6, H3-3B, LDB3, CALR, MLLT3, NRXN1, PGAM2, MDH1, CDCA7L, FOXH1, PALM2AKAP2, RNF207, TAX1BP3, CITED2, CLSTN2, MAGED2, OGA, SRSF4, VCAN, BMP7, DPYSL3, HSPA5, CCDC141, PHLDA1, ENO3, SLC8A1, UBB, COL2A1, HRH2, C12orf75, GPC3, FST, S100A13, SPEG, NDFIP1, ACOT13, TXNIP, GTPBP8, TMEM38A, ARHGEF9, SEMA3A, MARCKS, FBXO32, WNT2, ELAPOR2, VAMP5, SYNE2, SRI, IGF2, MYLK, TNNT2, H1-3, KCNMB4, ACTA1, UQCRH, H1-10, KHDRBS2, PKIA, TMSB4X, NQO2, GPATCH11, FDPS, TLCD4, CKB, HACD1, PNRC1, PPP1R14A, PEG10, FGF7, CALD1, BEND7, CLDN6, DSC3, FXYD1, LPGAT1, MASP1, SC5D, CKM, PPM1K, NTPCR, LIMCH1, LMOD2, SQLE, H1-0, PRSS23, SVIL, MDH2, SAMD11, TP53BP2, SYT10, FGFR2, NPPA, GATA6, SORL1, MTR, EML4, CDKN1C, EIF1AY, H1-1, PRDX1, RYR2, CCDC50, TRH, ALPK2, LBH, CD24, ACTN1, GYG1, PKDCC, KLHDC8B, PRICKLE1, SCP2, ATP2B4, NRP2, SRM, HMGCS1, NXPH2, PHPT1, MOK, TTC3, DCBLD2, GRID2, TMEM14B, DYNLL1, DHRS9, BAMBI, CACNA1D, MFGE8, UQCRQ, CCDC34, DPP7, PLEKHA5, BTG1, AFF2, TAGLN, CSRP2, ALDH3A2, DGKI, CADPS, DLK1, DOK6, NR2F1, LAMA1, RPL22L1, IRX3, FBLN1, MEIS2, CMYA5, SCT, ATP2B1, RBFOX2, CYP51A1, IFTAP, PITX2, TGM2, C3orf52, MDK, ANKRD1, ACTC1, SMOC1, IRX2, SNCA, KCNIP2, GADD45A, TMEM87A, EMC10, RERG, MSMO1, EEF1A2, CYFIP2, HS2ST1, SFRP5, APOE, PDK1, TAFA4, WNT5A, TUBA1A, RELN, RHOQ, GLUL, MGARP, CREG1, IDI1, SRSF3, CDH11, SOX11, DUSP6, IGFBP7, ZC3H13, STC2, PDLIM1, CENPW, SPINT2, CAMK2D, AKR1A1, EGR1, ACTA2, HSP90B1, FOS, UNC5B, PPP2R5A, VEGFC, IRX5, GAPDH, PPP1R16A, FAM89A, SORD, COL14A1, MYH6, HEBP2, NME1, KCNIP4, NFIB, ISL1, SMAD2, KCNG1, MYL9, ZNF33A, COL18A1, BIN1, CDH2, EIF3E, DRC11, ACTG1, FEZ1, HRC, PHF6, ARL4C, MRC2, THSD7A, TPM1, CARMIL1, DACT1, AP1S2, CCT5, FDFT1, SIPA1L2, COTL1, RPS4Y1, FBN2, PCDH7, TSC22D1, KDR, PALLD, HSDL2, TMEM200B, S100A10, FZD7, SERPINB6, SEPTIN7, RHOBTB3, CCN2, TBX2, SERPING1, RAB3IP, PPP1R12B, ATP5MC3, CDK6, PLN, FAM217B, FABP5, MT-ND4, LIX1, PCOLCE, ALCAM, BMP5, ATP1B2, COL3A1, COMT, MYH7, PDIA6, ATP1A1, CXADR, BEX2, HES1, SPRY1, PCDH17, TIPARP, PBX1, BMP4, HOXB2, HSPA8, COL1A2, TMEM150C, PRDM1, ZNF608, ATP1B1, ANK3, TNC, COL11A1, UBXN4, ANXA6, SLC16A12

Column: mmc3.xlsx-Clusters_Markers_Top100-gene
Caption: of interneuron (IN) markers such as IRX3 and PAX2 (termed “IN” clusters) (Figures 2D–2G; **Table S2**)  Table S2. Differentially expressed markers in WT and ISL1−/− Day 18 MNPs, related to Figure 2
Genes (189): NME2, NKAIN4, DNAJB5, ZFHX3, SQLE, SFRP1, IRX5, FAM162A, MAFA, TENM3, DNER, TMEM176A, BAZ2B, TLE1, PROX1, LDHB, CASZ1, MAFB, NMU, SCG5, IER5L, SKIL, RND3, POU3F1, PCDH9, DHRS3, TUBB2A, BHLHE22, WFIKKN1, CRABP2, TMSB4X, TAGLN2, CXXC5, BEX2, BMP7, ID4, SLIT1, ROBO3, ZNF703, PAX2, ENDOD1, EIF4EBP1, HEBP2, RALYL, CCDC60, B3GAT2, CYP51A1, FDPS, RAI14, ESRRG, CYP26A1, SEPTIN11, PBX1, GPC3, PAPPA, CYP26B1, ECH1, SLC22A17, PRDX5, HOXC5, SERPINB9, CHST11, PPP1R17, RUNX1T1, SLC5A7, IGFBP5, FGF13, ASCL1, SEMA3D, SSTR2, THSD7A, GUCY1A2, PTN, ZFHX4, IRX2, MEIS2, SFRP2, KCTD16, VKORC1, ID2, NAV2, PCDH17, NEFM, CXCR4, TAGLN, RPS4Y1, TMEFF2, ADAMTS5, CAP2, PDIA6, PMEL, LMO4, SLC18A3, TSHZ2, YPEL1, TCEAL7, DUSP4, LDOC1, NKX6-2, ROBO2, ELAVL2, CSRP2, VIM, RERE, MYBL1, FKBP1B, BTG1, GRIN2B, EPB41, NEUROD1, ATF5, LY6E, CRYBG3, NCALD, IGFBP2, MIF, SLIT2, PBX3, SOX3, SH3BGRL, ENC1, PTPRZ1, PEG10, TRMT9B, TMEM176B, UCHL1, CD24, LAMP5, PHF6, KRT8, CLIC1, SESN3, CEMIP2, SKAP2, DNAJC1, PAX5, SOX4, LBX1, DCC, MAPT, CADPS, LHX1, HOXB6, CADM1, RGS16, EPHA7, PHGDH, ZEB2, H3-3B, PHLDA1, PRPH, SNCA, MAP1B, PHOX2B, RTN1, RAC3, EGLN3, LIMCH1, DACH1, DIRAS2, NEFL, NAP1L1, NTRK3, NOVA1, COTL1, CD47, LRRN1, DLC1, PHF24, IRX3, KLHL13, PHOX2A, SLIT3, RAMP1, SOX11, CYBA, NKX6-1, GLRX, ARGLU1, UBE2E2, SRGAP3, NHLH2, PCSK1N, ZNF385D, ANP32B, GAP43, SEPTIN4, HERPUD1, SMARCA5

Column: mmc3.xlsx-ISL1_KO_Markers-Unnamed_0
Caption: of interneuron (IN) markers such as IRX3 and PAX2 (termed “IN” clusters) (Figures 2D–2G; **Table S2**)  Table S2. Differentially expressed markers in WT and ISL1−/− Day 18 MNPs, related to Figure 2
Genes (544): MAPK3, GRHPR, PHIP, TMEM14B, PHOX2B, GSTO1, PSENEN, EGLN3, RPL36, KCTD16, CRABP2, PRDX1, BMP7, TMEM123, NDUFA7, DARS1, NENF, LDOC1, EIF2AK4, TMEM176B, EIF4EBP1, IER5L, NME3, MRPS6, EIF3K, MAP3K13, RPS8, TSTD1, CPLX1, RPL37A, PTPRZ1, CD99, ARF5, SERF2, HMGB1, CASD1, RPS27, NDUFB3, ID3, WASHC3, ANOS1, SAC3D1, SRGAP3, RALYL, DPP7, RPS12, COX7C, DPYSL3, JPH4, HOXD3, LIMA1, SERPINB9, RAMP1, BEND4, CYSTM1, HOXA1, IGDCC3, NR6A1, BCAP29, DLC1, NDUFA3, KRT8, PCDH7, RHOBTB3, GDF11, ENO1, QDPR, VCL, S100A11, ARFGEF3, MYDGF, PAICS, GRIA1, GAP43, HOXC5, TMED9, COMMD6, SLC18A3, RBFOX2, ANXA2, RNF7, PIGS, SPATC1L, MARCKSL1, ELAVL2, RPL28, HOXA4, LRRN3, PPP1R9A, HES6, PIGM, COX17, SEMA3C, DNAJC12, SYP, GPC2, GUCY1A2, TM7SF2, LMO4, ZNF385D, UBLCP1, TXNIP, HNRNPAB, IAH1, WARS1, P4HTM, LRRC4C, WDR54, ID4, FBXL4, TPM2, MAF, S100A10, TCEAL7, ENO3, PLAAT3, RPL13, SERPINI1, IRX2, MSN, IGFBP5, PRTG, ATRAID, SERPINF1, NDUFB1, PSAT1, MIF, GNG10, RABAC1, OST4, CKB, RPS21, BLVRA, HMGB2, HOXA5, HOXB8, YIPF6, ENC1, DDT, CNN3, POU3F1, SYNE2, SMYD3, CASZ1, MAP1B, PRAF2, ASCL1, PGM2L1, RPL23A, KIFBP, SOX11, SERPINE2, PBX3, ARL4C, RPL27A, ONECUT1, CDKN1C, GALK1, LDHA, RPS18, HLA-C, ORAI2, CEND1, SAMD11, MRPS33, SNCA, LGALS3BP, PPP1R14B, FGF18, STMN2, LAMA4, JPT1, SLC35D2, DNAJB5, TTC3, BORCS7, GLUD1, DUSP10, NR2F6, NREP, UQCRB, MGMT, SYT4, CSTB, HOXB1, CTSL, RUSC1, PLK2, FAM162A, SNX18, SMARCA1, NPPB, PGAM1, USP12, MAFB, DNAJC1, SIGIRR, ATF4, RPLP1, TLN2, HPCA, NDUFC1, NSG2, CTSD, SMIM26, A1BG, ALCAM, GPI, TPD52, SCRN1, DLG2, KCNIP4, STX12, SCG5, EFNB2, H4C3, PHGDH, HERPUD1, SLC2A3, TMEM33, DRD2, PHOX2A, DNPH1, LRRC26, BEX2, SALL4, CEMIP2, CYBA, ACAT2, PAPPA, NCAM1, GSTZ1, ZDHHC12, SESN3, DHX40, RIC3, EIF2AK2, FABP5, LAMP5, TMEM205, ZFYVE16, HS3ST1, ZSWIM7, SCP2, DIRAS2, TAGLN2, SHD, ZFHX4, HMGN1, MEIS2, PCBD1, MRPS26, UFSP2, POR, RPL36A, HTATSF1, NBDY, BZW2, RAI14, XTBD1, SERP2, UQCC2, CHCHD10, ISOC2, PDZRN3, ATP5ME, DLL3, RPL8, MRPL40, KIF21A, UBE2E3, RPS4X, BEX1, MMAB, MICOS13, MARCKS, ATP5IF1, NKX6-2, ONECUT3, AIG1, PMEL, TOMM7, MAP1LC3A, GNG5, PPFIBP1, ARL2, ADAM12, ASAH1, NAV1, ENAH, CCDC91, EIF1AY, TRAPPC6A, HS3ST3B1, PLPPR1, PPP1R14A, CAPNS1, SOX4, ENO2, PPP2R2B, TMED10, ARLN, RPL27, NR2F1, SRRM4, POLR1D, UBL3, SKIL, BNIP3, TM2D2, TCEAL5, CALY, TMSB4X, DYNLT3, ZNF33A, MDH1, XPOT, EPHB1, DBNDD1, DLK1, CEP170, CKS1B, ATP5MC2, LIN28A, NT5C, AFF3, EIF2S2, MTPN, AGFG1, NUDT14, ZNF117, TMEFF1, PBX1, DSP, ROMO1, BPHL, TIMP1, DCC, GNPDA1, SPINT2, TPI1, MTHFD2, SCCPDH, TMEM242, COMT, NOPCHAP1, TRMT112, CAMK1, PIK3R3, BUB3, PTTG1, IARS1, CD24, SMDT1, PYM1, ERV3-1, F10, DDRGK1, ORMDL2, EBP, PLPPR3, SLC30A9, TCEAL2, ISYNA1, DNAJC18, FAAP20, CHCHD5, CCBE1, BTRC, DRAXIN, CLIC1, HLA-B, TMEM9, CELF4, HLA-A, CHGB, SNX2, SLC3A2, RTL8A, RGMB, IFTAP, ATP5F1E, YIF1A, CXXC5, SNCG, RPS23, GTF2I, MT-ND6, POU2F2, SLC5A7, POLR2L, H3-3A, ZDHHC4, TMEM176A, G6PC3, CENPF, NDUFB5, NRP2, B3GAT2, GAL, HAX1, GTF2H5, TAGLN, DDIT4, THY1, MMP2, HOMER3, ENSA, CNST, UQCC3, SOX3, H1-0, SEPTIN11, MT1X, PROX1, NASP, GREB1L, BTBD8, TCEAL8, TBX2, CADM1, TMEFF2, VWA1, RPS24, EEF1B2, QPRT, KLHL13, RNF187, LY6E, ISG15, PTGR1, HOXD4, DNAJA1, FSTL1, HEBP2, RPL41, CREG2, CUL4B, USP44, NEFH, RTN1, ALDOC, CRMP1, RPS4Y1, HMGB3, SFPQ, MGAT5, IFI27L2, PDPN, HS3ST5, SSTR2, RPL21, ID2, ST18, POLR3GL, CCDC60, LRP1B, RPS6, CLVS1, ENOX2, ATP1A1, PCDHGB6, SALL3, HIPK2, FNBP1L, NEUROD1, MID1IP1, LHX1, EPHA7, PTMS, GGCT, PEG10, ATF5, TAF9, SEMA3D, FAM171B, PHF24, CNTN2, PTPMT1, RBP1, TMSB15A, LIN28B, GYPC, PGLS, RERE, HCFC1R1, PTMA, SH3BGRL, NKAIN4, NME2, LBH, RGS16, TUBB, RPL12, GAB2, IRX5, THSD7A, CBX1, UNC119, HMGN3, UNCX, TPPP3, SOX5, WFIKKN1, NDUFA12, DDIT3, HSD17B12, SKAP2, RPS29, REEP5, GAMT, ZNF138, VIM, CRABP1, PTPRN2, KCNJ12, TP53I3, NKX6-1, HINT2, PHACTR2, UBE2S, TMEM256, TARS1, XBP1, YARS1, PIK3R1, CEP19, CRELD1, SCG2, DNAJC22, NPC2, BEX5, ANK3, ZDBF2, ECH1, METTL26, NNAT, DNAJC19, UQCR10, PRDX5, BBLN, DEGS1, RPS28, CARHSP1
